Gene lists read by software from the paper's tables and supplementary files (Rummagene). Names were converted to human gene symbols, whatever the organism studied; row order is not kept.

Genes (9): FGFR4, DOCK9, PRC1, LGR4, BST2, BFAR, CD58, EMP3, S1PR1
Column: BMRI2013-310691.pdf-2-Gene_symbol_Fold_induction_IL-6_PBS

Paper: PMC3886594
